Paper: PMC8517220
Gene lists read by software from the paper's tables and supplementary files (Rummagene). Names were converted to human gene symbols, whatever the organism studied; row order is not kept.

Column: DataSheet1.docx-0-ID
Caption: Click here for additional data file
Genes (14): C6, HDAC3, HDAC2, C2, HDAC6, C7, HDAC9, HDAC5, C4A, HDAC4, HDAC8, C5, C3, C9
